Gene lists read by software from the paper's tables and supplementary files (Rummagene). Names were converted to human gene symbols, whatever the organism studied; row order is not kept.

Genes (913): AADACL3, ABCB5, ABI3, ACACA, ACACB, ACAP1, ACOD1, ACP5, ACSL5, ADA, ADA2, ADAM19, ADAMDEC1, ADAMTS4, ADAP1, ADGRE1, ADGRE2, ADGRG5, ADIRF, ADORA2A, ADORA3, AIM2, AKAP10, AKNA, AKR1B1, AKR1C1, AKR1C2, AKR1C3, ALDH1A1, ALDH3A1, ALOX15B, AMPD1, AMZ1, ANXA9, AOAH, APOBEC3A, APOBEC3D, APOBEC3G, APOBEC3H, APOBR, APOC1, APOC4, APOE, APOL1, APOL2, APOL3, APOL6, ARG1, ARHGAP15, ARHGAP25, ARHGAP45, ARHGAP9, ARHGDIB, ARHGEF16, ARL11, ARPC1B, ARRB2, ASPN, ATP13A5, ATP1B2, ATP6V0D2, AZGP1, B3GAT1, BATF, BATF2, BCL2A1, BCL2L14, BEST3, BIN2, BIRC3, BLK, BOK, BRCA2, BTK, BTLA, BTN3A1, C11orf21, C16orf54, C19orf38, C1QA, C1QB, C1QC, C1QTNF9, C1orf162, C2, C3AR1, C4orf50, C6orf15, C8orf34, CA3, CA4, CABP1, CACNA1E, CALB2, CALHM6, CALM3, CALML5, CAMK1G, CAMK4, CAP2, CARD10, CARD11, CARMIL2, CASP5, CASS4, CCL15, CCL19, CCL2, CCL20, CCL4, CCL4L2, CCL5, CCL8, CCN3, CCNI2, CCR1, CCR2, CCR4, CCR5, CCR7, CCR8, CCRL2, CD160, CD163, CD180, CD19, CD2, CD22, CD226, CD244, CD247, CD27, CD274, CD28, CD300A, CD300C, CD300LB, CD300LF, CD33, CD37, CD38, CD3D, CD3E, CD3G, CD4, CD40, CD48, CD5, CD52, CD53, CD5L, CD6, CD69, CD7, CD72, CD74, CD79A, CD79B, CD80, CD83, CD84, CD86, CD8A, CD8B, CD96, CDH2, CEACAM21, CEACAM3, CERKL, CFAP107, CFAP46, CFB, CFP, CGAS, CHCHD6, CHI3L1, CHIT1, CHRNA1, CHST11, CIART, CIITA, CIROZ, CKB, CKMT2, CLDN5, CLDN7, CLEC10A, CLEC12A, CLEC17A, CLEC4D, CLEC4E, CLEC6A, CLEC7A, CLEC9A, CMKLR1, CMPK2, CNN1, CNTN6, COL11A1, COMP, CORO1A, COTL1, COX7A1, COXFA4L3, CPVL, CR1, CR1L, CR2, CRIP2, CRLF1, CRNN, CRTAM, CSF2RB, CSF3R, CSPG4, CST7, CTIF, CTSB, CTSC, CTSS, CTSW, CXCL1, CXCL10, CXCL11, CXCL13, CXCL16, CXCL9, CXCR3, CXCR4, CXCR5, CXCR6, CXorf65, CYBA, CYBB, CYP27A1, CYP4F8, CYS1, CYSRT1, CYTH4, CYTIP, DCANP1, DCSTAMP, DENND1C, DGAT2, DGAT2L6, DHRS9, DIPK1B, DLGAP2, DMXL2, DNAJC5B, DNASE2B, DOCK2, DOCK8, DOK2, DOK3, DOK6, DPEP2, DPYS, DRAM1, DRC11, DTHD1, DTX3L, EAF2, EBI3, ECRG4, EDIL3, EFCAB6, ENTPD3, EOMES, EPSTI1, ERMN, EVI2A, EVI2B, FABP3, FADS1, FAM25C, FAM78A, FASLG, FASN, FAT3, FAXC, FCER1G, FCGR1A, FCGR2A, FCMR, FCN1, FCRL1, FCRL2, FCRL3, FCRL5, FCRL6, FERMT3, FETUB, FGD2, FGF22, FGFBP2, FGL2, FGR, FLG, FLG2, FLT3, FOLR1, FOLR3, FPR1, FPR2, FPR3, FRMD1, FTH1, FUCA1, FYB1, GAB3, GALM, GALNT10, GBP1, GBP3, GBP4, GBP5, GCH1, GCSAM, GDA, GDF10, GFI1, GIMAP2, GIMAP4, GIMAP5, GJC3, GK, GLP1R, GM2A, GNGT2, GNLY, GP1BA, GPA33, GPC6, GPNMB, GPR132, GPR141, GPR171, GPR174, GPR18, GPR183, GPR19, GPR31, GPR65, GPR84, GPR85, GPRIN3, GRAMD1B, GRAP2, GREP1, GRIN2C, GTSF1, GZMA, GZMB, GZMH, GZMK, GZMM, H4C8, HAMP, HAO2, HAPLN3, HAVCR2, HCK, HCLS1, HCST, HEATR9, HEY2, HLA-B, HLA-DMA, HLA-DMB, HLA-DOB, HLA-DQA1, HLA-DQB1, HLA-DRA, HLA-DRB1, HLA-DRB5, HLA-F, HPCAL4, HRC, HS3ST2, HS3ST3A1, HS3ST3B1, HSD11B1, HSF5, HSH2D, HSPA2, HSPB3, HTRA4, HVCN1, HYAL1, ICAM1, ICAM3, IDO1, IDO2, IFI30, IFI44L, IFI6, IFNG, IGF2, IGFBP6, IGFLR1, IGSF6, IKBKE, IKZF1, IKZF3, IL10, IL10RA, IL12B, IL12RB1, IL15, IL17D, IL18BP, IL18RAP, IL1B, IL21R, IL26, IL27, IL2RB, IL2RG, IL32, IL4I1, IL7R, INA, INHA, INSL3, IQCC, IQGAP2, IRAG2, IRF1, IRF8, ISG20, ITGA11, ITGA4, ITGAD, ITGAL, ITGAX, ITGB2, ITK, ITLN1, JAK3, JAKMIP1, JAML, JCHAIN, KANK4, KCNA3, KCNE1, KCNE3, KCNJ10, KCNJ5, KCNMA1, KIF21B, KIF26A, KIR2DL4, KIR3DL2, KLB, KLHDC7B, KLHL14, KLHL31, KLHL6, KLRB1, KLRC1, KLRC2, KLRC4, KLRC4-KLRK1, KLRD1, KLRG1, KLRK1, KMO, KNL1, KPRP, KYNU, LAG3, LAMP3, LAP3, LAPTM5, LAX1, LCE1B, LCE1C, LCE1F, LCE2D, LCK, LCP1, LCP2, LGALS9, LGMN, LGR5, LILRA1, LILRA2, LILRA4, LILRA5, LILRA6, LILRB1, LILRB2, LILRB3, LILRB4, LILRB5, LIMCH1, LIMD2, LIPA, LIPG, LNX1, LOC102724971, LORICRIN, LPXN, LRP5, LST1, LTB, LUZP2, LY86, LY9, LY96, LYN, LYZ, M1AP, MAB21L1, MAP4K1, MAP6, MARCHF1, MCF2, MCOLN2, MEFV, MEI1, MEP1A, MESP1, METRNL, MGAT4A, MILR1, MLXIPL, MMP15, MMP25, MMP9, MNDA, MOCOS, MPEG1, MPP2, MS4A1, MS4A14, MS4A4A, MS4A6A, MS4A7, MSC, MSR1, MUC16, MUSTN1, MX1, MX2, MYL9, MYMX, MYO16, MYO1A, MYO1F, MYO1G, MYO1H, MZB1, NABP1, NCEH1, NCF1, NCF2, NCKAP1L, NCOR2, NCR1, NDRG4, NEFL, NEK8, NEURL3, NFAM1, NFKBIE, NHERF2, NKG7, NLRC3, NLRC4, NNAT, NPL, NPY5R, NR1D1, NR1H3, NRROS, NT5DC4, NTF3, NTM, NUDT8, NUGGC, OAS1, OAS2, OAS3, OASL, OLAH, OR2I1, OR52N4, ORM2, OTOA, OTOP3, OVCH2, P2RX5, P2RY10, P2RY13, P2RY6, P2RY8, PACSIN3, PAQR8, PARP15, PARP8, PARVG, PATL2, PAX5, PCDH12, PCDHGA3, PCED1B, PCOLCE2, PCYT1B, PDCD1, PDCD1LG2, PDE1C, PDE6B, PDE6G, PDK3, PDZK1, PGAM2, PHGDH, PIK3AP1, PIK3CD, PIK3CG, PIK3R5, PIK3R6, PILRA, PIM2, PKD2L1, PKLR, PLA1A, PLA2G2D, PLA2G7, PLAAT1, PLAAT4, PLAC8, PLCB2, PLCD3, PLCXD2, PLD4, PLEK, PLEKHO1, PLEKHO2, PLXNC1, PM20D1, PMCH, PNLDC1, PNOC, PNPLA5, POSTN, POU2AF1, PPIAL4E, PPIAL4H, PPP1R1B, PPP1R9A, PRB2, PREX1, PRF1, PRG4, PRKCB, PRKCQ, PRRT4, PSAP, PSG7, PTAFR, PTCRA, PTGER3, PTPN13, PTPN22, PTPN6, PTPN7, PTPRC, PTPRCAP, PTPRJ, PVRIG, PYHIN1, RAB20, RAB37, RAB39A, RAB39B, RAB42, RAC3, RARRES1, RASAL3, RASSF2, RASSF4, RBP5, RBP7, RCSD1, RGL4, RGS1, RHBG, RHOH, RIPOR2, RNASE6, RNF212, RNF213, RNF223, RSAD2, RTP4, RTP5, RUFY4, RUNDC3A, S100A1, S1PR4, SAMD3, SAMD9, SAMD9L, SAMHD1, SAMSN1, SASH3, SAT1, SCIMP, SCML4, SCN4B, SCRG1, SCUBE3, SDS, SECTM1, SEL1L3, SELENBP1, SELL, SELPLG, SEPTIN1, SEPTIN6, SERPINA1, SERPINB9, SFMBT2, SGCG, SH2D1A, SH2D1B, SH2D2A, SHISAL2A, SIGLEC1, SIGLEC10, SIGLEC14, SIGLEC15, SIGLEC5, SIGLEC7, SIGLEC8, SIGLEC9, SIRPB1, SIRPB2, SIRPD, SIRPG, SIT1, SKAP1, SLA, SLA2, SLAMF1, SLAMF6, SLAMF7, SLAMF8, SLAMF9, SLC12A3, SLC15A3, SLC16A9, SLC1A3, SLC20A1, SLC25A10, SLC27A2, SLC28A1, SLC29A3, SLC2A6, SLC2A9, SLC38A6, SLC43A2, SLC46A3, SLC4A10, SLC52A1, SLC6A12, SLC7A4, SLC7A7, SLCO2B1, SLCO4C1, SLCO5A1, SLFN12L, SMCO4, SMIM35, SMIM43, SNAI3, SNCG, SNX10, SNX20, SOAT1, SOCS1, SOD2, SORBS2, SOWAHD, SP140, SPATC1, SPEG, SPIB, SPIC, SPINK7, SPN, SPOCK2, SPRR4, SRGN, ST3GAL5, ST8SIA4, STAG3, STAP1, STAT1, STC1, STIMATE-MUSTN1, STOX1, SYNDIG1, TAGAP, TAGLN3, TAP1, TAPBP, TASL, TBC1D10C, TBX21, TCF15, TCL1A, TCN1, TCN2, TENT5C, TESPA1, TEX14, TFEC, TFRC, THBS4, THEMIS2, TICAM2, TIFAB, TIGIT, TIMD4, TIPE2, TLR10, TLR2, TLR7, TLR8, TM4SF19, TMC8, TMEM106A, TMEM150B, TMEM156, TMEM176A, TMEM176B, TMEM229B, TMEM35A, TMEM52, TMEM71, TMIGD3, TMPRSS5, TMT1B, TNFAIP6, TNFRSF13B, TNFRSF17, TNFRSF1B, TNFRSF9, TNFSF12-TNFSF13, TNFSF13B, TNFSF14, TNFSF15, TNFSF8, TNIP3, TOX, TPO, TPTEP2-CSNK1E, TRAF1, TRAF3IP3, TRAT1, TREM2, TREML1, TREML2, TREML4, TRIM14, TRIM22, TRPM2, TRPV2, TSPAN32, TTC16, TTC24, TTYH1, TVP23A, TXLNB, TYMP, TYRO3, TYROBP, UBD, UBE2L6, UCP2, UGT1A6, UNC45B, UPB1, UPK1A, USH1G, VAV1, VCAM1, VNN1, VNN2, VOPP1, WARS1, WAS, WDFY4, WFDC3, XAF1, XCL1, XCL2, XCR1, YBX2, ZAP70, ZBP1, ZC3H12D, ZMYND15, ZNF101, ZNF257, ZNF280B, ZNF80, ZNF804A, ZNF831
Column: 41598_2024_52783_MOESM4_ESM.xlsx-Table_S2-Table_S2_Differentially_expressed_genes_in_leprosy_lesions_compared_to_normal_controls

Genes (14): ABCB5, APOE, ARG1, COMP, CYP27A1, FADS1, GDA, HS3ST2, HSD11B1, PKLR, PRKCB, PTGER3, SLC27A2, SOAT1
Column: 41598_2024_52783_MOESM6_ESM.xlsx-Table_S4-Unnamed_7; 41598_2024_52783_MOESM6_ESM.xlsx-Table_S4-Unnamed_8

Genes (1772): AADACL3, ABCC3, ABCC5, ABCD2, ABCG1, ABHD17C, ABI3, ABI3BP, ABLIM1, ACAA2, ACACB, ACAP1, ACOT7, ACOT9, ACP2, ACP5, ACSBG1, ACSF2, ACSL4, ACSL5, ACSL6, ACSM3, ACSS2, ACTA2, ACTN1, ADA2, ADAM32, ADAMDEC1, ADCY3, ADCY5, ADCY7, ADGRE1, ADGRE2, ADGRE5, ADGRF5, ADGRG1, ADGRG5, ADH6, ADIRF, ADNP, ADRA2B, ADSS1, AGER, AGL, AGMAT, AGTRAP, AHCY, AHCYL1, AHCYL2, AHNAK, AIF1, AIM2, AKAP5, AKAP7, AKNA, AKR1B1, AKR1C1, AKR1C2, AKR1C4, AKT1, ALDH1A1, ALDH3A2, ALDOC, ALKBH6, ALOX5AP, AMDHD2, AMPD3, AMZ1, ANK2, ANKRD13D, ANKRD28, ANKRD36, ANKRD44, ANKRD52, ANO3, ANXA9, AOAH, AP1S2, AP2S1, AP4S1, APAF1, APBB1, APBB3, APOBEC3A, APOBEC3B, APOBEC3D, APOBEC3F, APOBEC3G, APOC1, APOC2, APOL1, APOL2, APOL3, APOL4, APOL6, APOLD1, ARAP1, ARCN1, ARG1, ARHGAP15, ARHGAP19, ARHGAP25, ARHGAP35, ARHGAP4, ARHGAP45, ARHGAP9, ARHGDIB, ARHGEF4, ARID4A, ARL11, ARL8B, ARMC12, ARMCX6, ARMH3, ARPC1B, ARPC2, ARPC3, ARPC4, ARPC5, ARRB2, ARRDC5, ASGR2, ASPN, ATAD2, ATF7IP2, ATG7, ATM, ATMIN, ATP2C1, ATP5F1C, ATP5MF, ATP6V0B, ATP6V0D1, ATP6V0E2, ATP6V1B2, ATP9B, ATXN10, ATXN2L, ATXN7, AURKA, AUTS2, AWAT2, B2M, B3GAT1, B4GALT4, B4GALT5, BAALC, BACE2, BANK1, BATF3, BCAM, BCAS4, BCL2A1, BCL2L11, BCL2L14, BCL3, BCL7C, BCLAF3, BCOR, BFSP1, BID, BIN2, BIRC3, BIRC7, BLK, BLTP3B, BMPER, BMPR1B, BNIP2, BOC, BORCS8-MEF2B, BRCA2, BRCC3, BRD2, BROX, BTK, BTLA, BTN3A1, BTN3A2, BYSL, C11orf96, C16orf54, C18orf54, C19orf33, C1GALT1C1, C1GALT1C1L, C1QA, C1QB, C1QTNF2, C1orf162, C1orf174, C2, C22orf39, C2CD2, C3, C4A, C4B, C4orf50, C8orf82, C9orf85, CAB39, CACNA1E, CACNA1I, CADM1, CALHM6, CALM3, CALML5, CAMK4, CANX, CAP1, CAP2, CAPG, CAPN3, CAPRIN1, CARD10, CARD11, CARD16, CARD8, CARMIL2, CASP1, CASP3, CASP8, CAST, CAV2, CCAR1, CCDC14, CCDC141, CCDC69, CCDC77, CCDC85B, CCDC88A, CCDC88B, CCDC88C, CCDC90B, CCDC92, CCL11, CCL15, CCL19, CCL2, CCL3, CCL4, CCL5, CCND2, CCNE1, CCNQ, CCR1, CCR4, CCR5, CCR7, CCRL2, CCT3, CD14, CD160, CD180, CD22, CD226, CD244, CD247, CD274, CD300LB, CD300LF, CD33, CD37, CD38, CD3E, CD3G, CD4, CD40, CD44, CD48, CD5, CD52, CD53, CD6, CD63, CD68, CD69, CD7, CD72, CD74, CD79A, CD79B, CD80, CD83, CD84, CD86, CD8A, CD8B, CD8B2, CDC16, CDC45, CDK5RAP2, CDK7, CELF2, CELF6, CENPO, CEP131, CEP44, CEP78, CEP85, CEPT1, CERKL, CERS3, CERS4, CES2, CETP, CFB, CFLAR, CGAS, CHCHD3, CHCHD6, CHD1, CHD1L, CHD2, CHD3, CHD9, CHEK2, CHIT1, CHN2, CHRNA1, CHST12, CHST2, CIAO2A, CIART, CIBAR2, CIITA, CIRBP, CLCC1, CLCN7, CLEC10A, CLEC17A, CLEC2D, CLEC4E, CLEC6A, CLEC7A, CLIC2, CLN3, CLNK, CLSTN3, CLTB, CMC2, CMKLR1, CMKLR2, CMPK2, CMTM3, CNDP2, CNOT10, CNOT8, CNR2, CNTNAP3B, CNTRL, COBL, COCH, COL22A1, COL4A6, COL5A1, COL6A3, COMMD9, COMP, COPRS, COPS6, COPS7A, COQ6, COQ8A, CORO1A, CORO1C, COX7A1, CPAMD8, CPAP, CPNE2, CPNE5, CPSF3, CPTP, CPVL, CR1, CR2, CRB2, CREM, CRIP2, CRLF1, CRTAM, CS, CSF2RA, CSF2RB, CSF3R, CSNK1E, CSNK1G3, CSPG4, CSTA, CTIF, CTLA4, CTNNBIP1, CTSA, CTSB, CTSC, CTSD, CTSH, CTSL, CTSS, CTSW, CUL1, CXCL10, CXCL11, CXCL13, CXCL16, CXCL8, CXCL9, CXCR6, CYB561A3, CYBA, CYBC1, CYFIP2, CYLD, CYP27A1, CYP3A5, CYP51A1, CYRIA, CYRIB, CYS1, CYTH4, DAPK1, DBH, DBN1, DBNDD1, DCK, DCLRE1C, DCSTAMP, DDHD1, DDX39B, DDX3X, DDX56, DECR1, DEK, DENND1A, DENND1C, DENND2B, DENND2D, DEPDC5, DERL3, DFFB, DGAT2L6, DGKD, DGKZ, DGLUCY, DHRS7, DHRS9, DHX35, DIABLO, DLD, DMKN, DMXL2, DNAH17, DNAJA1, DNAJB14, DNAJC7, DNASE1L1, DNASE2B, DNM1, DNPEP, DNTTIP2, DOCK1, DOCK10, DOCK11, DOCK2, DOCK4, DOCK8, DOK1, DOK2, DOK3, DPEP2, DPH5, DPYD, DRAM1, DTHD1, DTX3L, DUOXA1, DUS2, DUSP10, DUSP3, DUSP8, DYNLL1, DYRK4, DZIP3, EAF2, EBI3, EEF1AKMT2, EFHD2, EGFL6, EGFL8, EIF4A1, EIF4B, EIF4ENIF1, EIF4G1, EIF4G3, ELF1, ELOVL6, ELP1, ELP2, EMB, EMSY, EN1, ENTPD1, ENTPD4, EOMES, EPB41, EPB41L1, EPB41L3, EPHB6, EPN2, EPS8L1, EPSTI1, ERBB2, ERMARD, ERMN, ERMP1, ESYT3, ETS1, EVI2B, EVL, EXOC3L4, EXOSC1, EXTL2, FADS1, FADS2, FAIM, FAM107B, FAM193A, FAM219A, FAM89A, FAM91A1, FAR2, FASLG, FASTKD1, FBP1, FBXO41, FBXO44, FCGR1A, FCGR2C, FCMR, FCRL1, FCRL2, FCRL3, FCRL5, FCRL6, FCRLA, FERMT2, FERMT3, FES, FFAR4, FGD2, FGD3, FGFBP2, FGFR1, FGFR2, FGGY, FGL2, FGR, FHL1, FIGNL1, FIP1L1, FKBP11, FKBP1B, FKBP3, FKBP9, FLACC1, FLT3, FMNL1, FMO1, FNDC3A, FOLR2, FOSB, FPR2, FPR3, FRMD8, FRYL, FSD1, FTH1, FUCA1, FUT4, FXYD1, FXYD5, FYB1, FYN, GAB3, GADD45B, GAL, GALT, GAPT, GAPVD1, GARNL3, GAS2L3, GAS7, GATD3, GBA3, GBGT1, GBP1, GBP2, GBP4, GBP5, GCFC2, GCH1, GCLC, GCSAML, GFI1, GFM1, GGH, GGPS1, GGTA1, GIMAP2, GIMAP4, GIMAP5, GJC3, GK, GLA, GLIPR2, GLMP, GM2A, GMDS, GMFG, GMIP, GNA13, GNB1, GNGT2, GNLY, GNPDA1, GP1BA, GPATCH11, GPBP1, GPNMB, GPR137B, GPR141, GPR160, GPR171, GPR174, GPR18, GPR183, GPR19, GPR31, GPR34, GPR35, GPR65, GPR68, GPRC5C, GPRIN2, GPRIN3, GPX1, GPX3, GRAMD1A, GRAMD1B, GRAP2, GRK3, GRN, GSAP, GSDME, GSK3B, GSN, GSTO2, GTSF1, GUCY1A1, GZMA, GZMB, GZMH, GZMK, H3-3B, H4C15, H4C8, HAGHL, HAO2, HAPLN3, HARS2, HAVCR2, HBA2, HCK, HCLS1, HDLBP, HEATR9, HELB, HEMK1, HERC5, HERC6, HEXA, HEY2, HHAT, HHLA2, HIP1R, HIPK1, HIVEP2, HK1, HLA-B, HLA-C, HLA-DMB, HLA-DPA1, HLA-DPB1, HLA-DQA1, HLA-DQB1, HLA-DRB1, HLA-DRB5, HLA-F, HLA-G, HM13, HMBOX1, HMGN2, HMMR, HNRNPAB, HNRNPLL, HOXA11, HOXC10, HOXC11, HPGD, HPS1, HPS3, HRNR, HS3ST2, HS3ST3A1, HS3ST3B1, HSD11B1L, HSD17B11, HSF4, HSF5, HSH2D, HSP90B1, HSPA12A, HSPA2, HSPB3, HSPB6, HTRA4, HUWE1, HVCN1, HYAL1, HYI, ICAM2, ICOS, IDO1, IDO2, IFFO1, IFFO2, IFI30, IFI35, IFI44, IFI44L, IFI6, IFIH1, IFIT3, IFITM2, IFNAR2, IFNG, IFNGR1, IFNGR2, IFRD1, IFT27, IGFLR1, IGSF6, IKBKB, IKZF1, IKZF4, IL10, IL10RA, IL12B, IL12RB1, IL15, IL15RA, IL17D, IL17RE, IL18BP, IL18RAP, IL1B, IL21R, IL24, IL26, IL2RB, IL2RG, IL32, IL4R, IL7R, ILF3, ILK, IMMT, IMPDH1, ING4, INHA, INPP4A, INPP5D, INSL3, INTS11, INTS6, IP6K2, IPCEF1, IQGAP1, IQGAP2, IRAK3, IRF1, IRF2, IRF4, IRF5, IRF7, IRF8, IRF9, ISG20, IST1, ITGA3, ITGA4, ITGAD, ITGAE, ITGAL, ITGAX, ITGB2, ITGB3BP, ITGB7, ITK, ITM2A, ITPRID2, JADE1, JAK2, JAK3, JAKMIP1, JAML, JCHAIN, KBTBD8, KCNA2, KCNA3, KCNA5, KCNAB2, KCNB1, KCNE1, KCNE3, KCNJ10, KCNJ15, KCNJ5, KCNMB1, KCNQ4, KDM3A, KDM4C, KDM6A, KDM8, KIAA0586, KIAA1191, KIF21B, KIF22, KIF26A, KIR2DL4, KIRREL2, KLHL14, KLHL2, KLHL31, KLHL35, KLHL6, KLHL8, KLK8, KLRC1, KLRC4-KLRK1, KLRD1, KLRG1, KMO, KMT2C, KMT2E, KRT15, KRT7, KYNU, L1CAM, L3MBTL2, L3MBTL3, LACC1, LACTB, LAD1, LAG3, LAIR1, LAMP2, LAMP3, LAP3, LAPTM5, LARP4, LARP7, LASP1, LAT, LAX1, LCE1A, LCE2D, LCK, LCP1, LCP2, LETMD1, LGALS3BP, LGI3, LGMN, LGR6, LIG4, LILRA2, LILRA4, LILRA5, LILRA6, LILRB1, LILRB2, LILRB3, LILRB5, LIPA, LIPG, LIPT1, LITAF, LOC102723407, LOC102723475, LOC102724971, LPIN2, LRP8, LRRC8E, LRRK2, LTA, LTA4H, LTB, LTK, LURAP1L, LY6E, LY75, LY9, LYN, LYSMD2, LYZ, LZTS1, M1AP, MAB21L1, MACF1, MACROD1, MACROH2A1, MADD, MAF, MAGOH, MAP2K3, MAP3K11, MAP3K12, MAP4K1, MAP6, MAPKAP1, MAPKBP1, MARCHF1, MARCKS, MBNL2, MCF2, MCOLN2, MDM2, MDM4, ME2, MECP2, MED16, MEF2A, MEFV, MEI1, MEP1A, MERTK, METTL9, MGAT1, MGAT4A, MIA2, MICAL1, MIEF2, MIER1, MILR1, MINDY1, MMP15, MMP25, MOGAT2, MPDU1, MPEG1, MPND, MPP1, MPP7, MPRIP, MR1, MROH1, MRPL23, MRPL55, MRPL9, MRPS2, MS4A1, MS4A6A, MS4A7, MSH2, MSL3, MSR1, MT1X, MTARC1, MTARC2, MTERF4, MTMR1, MTX1, MUC1, MUSTN1, MVP, MX2, MXD1, MYBPH, MYD88, MYH14, MYO1F, MYO1G, MYO5A, MYO5C, MYO7A, MYZAP, NAA15, NAAA, NABP1, NADK, NAE1, NAGK, NAIP, NAP1L1, NAPRT, NARF, NAT1, NAV2, NBL1, NBPF11, NCAPG2, NCEH1, NCF1, NCF2, NCKAP1L, NCKAP5, NCOA4, NCOA6, NCOR1, NCR1, NDE1, NDRG2, NDRG4, NDST1, NDUFA11, NDUFAF3, NEDD9, NEFL, NELFCD, NFAM1, NFATC2, NFATC3, NFE2L2, NFKBIZ, NGLY1, NHLRC3, NHSL3, NIBAN3, NIN, NIPA1, NIPSNAP2, NKD1, NKG7, NLRC4, NLRC5, NLRP2, NME1, NME4, NMRK2, NNAT, NOS1, NOTCH3, NPC2, NPFFR1, NPL, NQO2, NR1D1, NR1H3, NR2C2, NR4A1, NRP2, NRROS, NT5C, NT5DC2, NT5DC4, NTAN1, NTRK3, NUCB1, NUGGC, NUMB, NUP153, NUP210, NUP54, NUP88, NXN, NYNRIN, OAS1, OAS2, OAS3, OASL, OCIAD1, ODC1, OGA, OGDH, OMG, OPCML, OPN3, OR2I1, ORAI2, ORC4, ORM2, OSCAR, OSCP1, OTOA, OTULINL, P2RX4, P2RX5, P2RX7, P2RY10, P2RY12, P2RY13, P2RY8, P3H4, PAG1, PAICS, PAPSS2, PARD6G, PARL, PARP11, PARP12, PARP15, PARP6, PARP8, PARP9, PARVA, PARVG, PATL2, PAX5, PCED1B, PDCD1, PDE1B, PDE3B, PDE6G, PDE7A, PDLIM2, PECAM1, PEPD, PEX12, PFKFB3, PFKFB4, PFN2, PGAP2, PHB1, PHGDH, PHTF2, PHYHD1, PHYKPL, PICALM, PIEZO1, PIGB, PIGQ, PIK3AP1, PIK3CB, PIK3CD, PIK3CG, PIK3R5, PIM2, PIP4K2A, PITHD1, PJA1, PKD2L1, PKIB, PKN1, PLA1A, PLA2G2A, PLA2G2D, PLA2G7, PLAAT4, PLAC8, PLCB2, PLCD3, PLCXD1, PLEK, PLEKHB2, PLEKHG7, PLIN3, PLSCR1, PLXNC1, PM20D1, PMS1, PNKD, PNOC, PNPLA5, PNPLA6, PNPLA8, PNRC1, POC1B-GALNT4, POFUT2, POGLUT1, POLD1, POLE, POLR1B, POLR2B, POR, POT1, POU2AF1, POU2F1, PPA2, PPFIA3, PPIP5K2, PPM1B, PPM1K, PPM1M, PPP1R18, PPP1R26, PPP2R2D, PPP2R5C, PPP6R3, PPRC1, PPWD1, PRDM1, PRDM2, PRDM4, PREX1, PRF1, PRG4, PRICKLE3, PRKAA1, PRKAB1, PRKAG1, PRKAR1A, PRKCB, PRKCQ, PRKCSH, PRPF40B, PRPF8, PRR13, PRR4, PRSS3, PSAP, PSG4, PSMA3, PSMA7, PSMC3, PSME4, PSTPIP1, PSTPIP2, PTGDS, PTGER2, PTGER3, PTGER4, PTGES3, PTGFR, PTK2B, PTK7, PTOV1, PTPN13, PTPN14, PTPN2, PTPN22, PTPN6, PTPN7, PTPRC, PTPRE, PTPRJ, PTPRO, PVR, PXK, PXYLP1, PYHIN1, RAB1B, RAB20, RAB27A, RAB29, RAB37, RAB39A, RAB39B, RAB42, RAB4B, RAB6B, RAB8B, RABEP2, RABEPK, RAC2, RALGAPA1, RALGDS, RAP2B, RAPGEFL1, RARRES1, RASAL3, RASGRF1, RASGRP1, RASGRP3, RASSF1, RASSF2, RASSF3, RASSF4, RAVER1, RBL2, RBM33, RBM45, RBM47, RBPMS, RCAN2, RCAN3, RCBTB2, RCSD1, RELB, RER1, RESF1, RFC4, RFX5, RGS1, RGS12, RGS3, RGS4, RGS5, RGS7, RHBDF2, RHBG, RHEBL1, RHNO1, RHOB, RHOH, RIC8B, RILPL2, RIN3, RINL, RINT1, RIPOR2, RNASET2, RND1, RNF114, RNF123, RNF128, RNF14, RNF145, RNF157, RNF166, RNF185, RNF213, RNF24, RNFT1, RPAP3, RPL13A, RPL15, RPL18A, RPL22, RPL23A, RPL3, RPL38, RPL8, RPN1, RPP21, RPRD1A, RPRML, RPS6KA1, RRAGD, RSAD2, RTF2, RTP4, RTP5, RUFY1, RUFY4, RUNX1, S100A13, S100Z, SAMD4A, SAMD9L, SAMHD1, SAMSN1, SAP18, SARAF, SASH3, SAT1, SCAND1, SCAP, SCIMP, SCMH1, SCML4, SCN1B, SCO2, SCPEP1, SCRG1, SCRN3, SDAD1, SDC2, SDCBP, SDHB, SDS, SEC14L6, SEC16A, SEL1L3, SELE, SELENBP1, SELL, SELPLG, SEMA4D, SENP3, SEPTIN1, SEPTIN5, SEPTIN6, SERPINA1, SERPINB1, SERPINB12, SERPINB9, SERPINE2, SERTAD4, SETMAR, SFMBT2, SFXN3, SGK1, SGK2, SGPP1, SGSH, SGTB, SH2D1A, SH2D2A, SH3BP2, SHC2, SHISA5, SHTN1, SIDT1, SIGLEC10, SIGLEC14, SIGLEC8, SIPA1L1, SIRPB1, SIRPB2, SIRPD, SIRT1, SKAP1, SKAP2, SLA, SLA2, SLAMF1, SLAMF6, SLAMF7, SLAMF8, SLC11A2, SLC12A3, SLC14A1, SLC15A3, SLC18B1, SLC1A3, SLC20A1, SLC24A3, SLC24A4, SLC25A24, SLC25A25, SLC25A53, SLC26A11, SLC29A3, SLC2A3, SLC2A4, SLC35A5, SLC35E1, SLC35E2B, SLC35G2, SLC38A12, SLC38A6, SLC38A7, SLC3A2, SLC43A2, SLC43A3, SLC4A8, SLC51A, SLC6A12, SLC6A8, SLC7A6, SLC7A7, SLC9A7, SLCO2B1, SLCO5A1, SLFN12L, SLFN5, SLMAP, SMAP2, SMARCA1, SMARCA2, SMARCD1, SMC2, SMCO4, SMG9, SMIM30, SMIM43, SMOX, SMPD1, SNAP23, SNRK, SNTA1, SNU13, SNUPN, SNX10, SNX20, SOAT1, SOCS1, SOD2, SORBS2, SOS1, SP110, SP140, SPAG1, SPAG4, SPAST, SPATA13, SPATA20, SPATA32, SPCS2, SPEG, SPIC, SPOCK1, SPOCK2, SPON2, SPSB3, SRGN, SRSF2, SSC5D, SSH2, SSR2, SSR3, ST3GAL5, ST6GAL1, ST8SIA1, ST8SIA4, STAC3, STAG3, STAMBP, STAP1, STARD4, STAT1, STAT4, STAU1, STC1, STEAP3, STIP1, STK17A, STK17B, STK25, STK26, STK36, STMN1, STPG1, STRADA, STUB1, SUCNR1, SULF2, SUPT4H1, SUSD4, SVBP, SYK, SYNE1, SYNM, SYNPO2, SYTL3, TACC3, TAF1, TAF15, TAF1C, TAFA4, TAGAP, TAOK3, TAP1, TAP2, TATDN1, TATDN3, TBC1D1, TBC1D10C, TBC1D17, TBC1D24, TBC1D9, TBCK, TBX1, TBX21, TBXAS1, TC2N, TCF3, TCF7, TCIRG1, TCN2, TCTN1, TDO2, TDP1, TDP2, TDRD6, TDRD9, TENT5A, TENT5B, TENT5C, TESPA1, TEX14, TFEB, TFEC, TFRC, TGIF2, THADA, THBS4, THEMIS, THRA, TIFAB, TIGIT, TIMM10B, TIMP2, TINF2, TIPARP, TKT, TLR1, TLR10, TLR6, TLR7, TLR8, TM4SF19, TM6SF1, TMBIM4, TMC6, TMC8, TMCC1, TMEM138, TMEM156, TMEM176B, TMEM230, TMEM237, TMEM255A, TMEM74B, TMIGD2, TMIGD3, TMT1B, TNF, TNFAIP2, TNFAIP6, TNFRSF13B, TNFRSF17, TNFRSF1B, TNFRSF9, TNFSF13B, TNFSF14, TNFSF15, TNIP3, TNPO2, TNPO3, TNRC6B, TNS2, TNS3, TOP1MT, TOP6BL, TOX, TP53AIP1, TP53BP2, TPCN1, TPD52L2, TPK1, TPO, TPP2, TPRG1, TRABD, TRAF1, TRAF3, TRAF3IP3, TRANK1, TRAT1, TREML1, TRIM14, TRIM21, TRIM22, TRIM27, TRIM28, TRIM69, TRMT1, TRMT2A, TRPM2, TRPM4, TRPV2, TSC1, TSC2, TSKU, TSPAN10, TSPAN33, TSPOAP1, TTC14, TTC16, TTC23, TTC24, TTLL4, TTLL9, TTN, TUBB2A, TUBB6, TVP23A, TXK, TXLNB, TXNRD1, TYRO3, TYROBP, TYW1, UBA1, UBAC2, UBASH3A, UBB, UBD, UBE2F, UBE2I, UBE2L6, UBE2V1, UBE2Z, UBE3A, UBL4A, UBN1, UBXN11, UCP2, UPB1, UQCRC1, USB1, USH1G, VAMP8, VAV1, VCAM1, VGLL2, VLDLR, VNN1, VNN2, VPS13C, VPS13D, VPS8, WARS1, WAS, WDFY1, WDR46, WDR75, WIPF1, WNK1, WNT2, WNT5A, XAF1, XCL1, XCL2, XCR1, XK, YBX1, YIPF5, YPEL4, YTHDF2, ZAP70, ZBP1, ZBTB7C, ZC3H11A, ZC3H12D, ZC3H7A, ZCCHC9, ZCRB1, ZDHHC14, ZDHHC4, ZEB2, ZFAND2B, ZFAT, ZFHX3, ZFP69, ZFP90, ZFYVE27, ZFYVE28, ZGRF1, ZKSCAN3, ZMYND10, ZMYND11, ZNF101, ZNF155, ZNF24, ZNF267, ZNF274, ZNF280B, ZNF287, ZNF300, ZNF358, ZNF43, ZNF48, ZNF518A, ZNF567, ZNF581, ZNF671, ZNF678, ZNF691, ZNF75D, ZNF80, ZNF805, ZNF83, ZNF831, ZNF85, ZNF880, ZNF92, ZSCAN21, ZSCAN26, ZYX
Column: 41598_2024_52783_MOESM9_ESM.xlsx-Table_S7-Unnamed_7

Paper: PMC10810956
